Source: Rummagene, which extracts columns of genes from supplementary tables. Genes are given as human symbols even where the study used another organism, and not in the table's order.

Genes (6): SLC17A6, TFAM, HPRT1, GAPDH, DLG4, ATXN2
Column: ijms-23-11896.nxml--Primers
Caption: using SsoAdvanced™ SYBR® Green Supermix (Bio-Rad, Hercules, CA, USA) using the primers detailed in **Table 2**  RT-qPCRs primers listHPRTATXN2GAPDHLC-3bBeclin-1p62PGC-1αTFAMVGLUT2PSD95mTOR

Paper: PMC9569585
